Paper: PMC12870534
Source: Rummagene, which extracts columns of genes from supplementary tables. Genes are given as human symbols even where the study used another organism, and not in the table's order.

Column: 12967_2025_7576_MOESM1_ESM.xlsx-Table_S1-exposure; 12967_2025_7576_MOESM1_ESM.xlsx-Table_S3-exposure; 12967_2025_7576_MOESM1_ESM.xlsx-Table_S4-exposure
Genes (7): CCL4, CSF1, CXCL10, GDNF, IL2RB, IL4, TNFSF14

Column: 12967_2025_7576_MOESM1_ESM.xlsx-Table_S4-outcome
Genes (6): CCL4, CSF1, CXCL10, GDNF, IL2RB, IL4
